Gene lists read by software from the paper's tables and supplementary files (Rummagene). Names were converted to human gene symbols, whatever the organism studied; row order is not kept.

Genes (487): ABCC9, ACACB, ACSF2, ACSL4, ACSS3, ACTA2, ACTC1, ACTG2, ACTN1, ADAMTS1, ADAMTS5, ADAMTSL3, ADCY2, ADCY5, ADGRG6, ADRA1A, AFAP1L2, AHNAK2, ALAD, ALDH1A1, ALDH1A2, ALDH1L2, ALDH2, AMOTL1, AMY1A, AMY1B, AMY1C, AMY2A, AMY2B, ANGPT1, ANO1, ANO4, ANO5, ANO6, ANTXR1, ANXA1, ANXA2, ANXA6, ANXA8, ANXA8L1, AOC3, AOX1, APCDD1, APOBEC3C, AQP3, ARHGAP20, ARHGEF25, ARMCX1, ASB2, ASPH, ASS1, ASXL3, ATP1A2, ATP1B1, ATP2B4, ATRNL1, B3GALT2, BCHE, BCL11A, BCL2, BDH2, BMERB1, BNC2, C1S, CACHD1, CACNA2D1, CACNB4, CALD1, CAMK2G, CAP2, CAPG, CAPN6, CASQ2, CAV1, CAVIN1, CBX7, CCDC80, CCND2, CD177, CD200, CDC42EP3, CES1, CFL2, CHRDL1, CHST15, CIBAR1, CKB, CLIP4, CLSTN2, CLU, CLVS2, CNN1, CNTN1, COCH, COL17A1, COL4A2, COL4A6, COL6A1, COPZ2, CORO1C, CPA6, CPAMD8, CPED1, CRABP2, CRYAB, CRYZ, CSRP1, CYP3A5, CYP4B1, CYP4X1, DBNDD2, DCN, DDIT4, DDR2, DENND2B, DEPTOR, DES, DGKH, DGLUCY, DKK3, DMD, DNAJB4, DNAJB5, DPYSL3, DST, DTNA, DUOX1, ECRG4, EDIL3, EDNRA, EDNRB, EFEMP1, EFEMP2, EFNA5, EML5, EPHA3, ETV5, EVA1C, EYA1, EYA4, FABP3, FADS2, FAT2, FAT4, FAXDC2, FBLN1, FBN1, FBXO32, FCGBP, FERMT2, FGFR1, FGFR2, FHL1, FHL2, FIBIN, FILIP1, FLNA, FLNC, FLRT3, FN1, FRMD6, FXYD6, FZD7, GABRE, GABRP, GAS6, GATA3, GATM, GBP2, GJA1, GLI3, GNAL, GNAO1, GPD1L, GPM6B, GPRASP1, GPRC5B, GPX2, GSN, GSTA1, GSTA2, GSTM1, GSTM2, GSTM4, GSTM5, GSTP1, HACD1, HECTD2, HEPH, HFE, HHIP, HLF, HOXD10, HOXD11, HOXD13, HSPA4L, HSPB1, HSPB6, HSPB8, ID1, ID3, ID4, ILK, IRAG1, ISCU, ISL1, ITGA1, ITGA2, ITGA3, ITGA5, ITGA7, ITGA8, ITGA9, ITGB3, ITGB6, ITIH5, JAZF1, KANK1, KANK2, KCNAB1, KCNJ3, KCNMA1, KCNMB1, KL, KLF5, KLHL13, KLHL5, KRT13, KRT15, KRT19, KRT23, KRT5, KRT7, L3MBTL4, LAMA3, LAMA4, LAMB1, LAMB3, LARGE1, LAYN, LDB3, LDHB, LGALS1, LGALS3BP, LGR5, LMAN1L, LMO3, LMO4, LMOD1, LPAR1, LPCAT2, LPP, LRCH2, LSAMP, LTBP1, MAMDC2, MAML2, MAOB, MAP1B, MASP1, MBNL2, MCAM, MECOM, MEIS1, MEIS2, MET, METTL24, MFAP4, MFN2, MID1, MKX, MME, MMP2, MPPED2, MPZL2, MR1, MRAP2, MSMB, MSN, MSRB3, MUC4, MYH11, MYL6, MYL9, MYLK, MYOCD, MYOF, MYZAP, NAV2, NBL1, NCAM1, NCS1, NDRG2, NEBL, NEFH, NEURL1B, NEXN, NID1, NNT, NPTN, NRP2, NRXN3, NSG1, NT5E, NTN4, NTRK2, NXPE4, NYNRIN, OAT, OGN, OLFM4, P2RX1, P3H2, PAK3, PALLD, PALM2AKAP2, PAM, PARM1, PARP6, PARVA, PBX1, PCDH10, PCDH18, PCDH7, PCDH9, PCP4, PDE11A, PDE4D, PDE5A, PDE7B, PDE8B, PDGFC, PDGFD, PDLIM1, PDLIM3, PDLIM7, PDZRN4, PGM5, PGR, PGRMC1, PHLDB2, PIK3R1, PIP5K1B, PLBD1, PLCE1, PLCL1, PLP2, PLPP3, PLS3, PMP22, PNMA1, POPDC2, PPARGC1A, PPP1R12A, PPP1R3C, PRICKLE2, PRKCB, PRKG1, PRKG2, PRNP, PRRX1, PRSS23, PRUNE2, PTGDS, PTGS1, PYGM, RAB23, RAB34, RAB9B, RARB, RARG, RARRES2, RASD2, RBFOX2, RBMS3, RBPMS, RBPMS2, RCAN2, RERG, RGN, RNASE4, RND3, ROBO1, ROR2, RRAS, RSPO3, S100A16, S100A6, SACK1B, SAMD12, SBSPON, SCGB1A1, SCNN1A, SCPEP1, SCRN1, SCUBE2, SDC4, SEC23A, SELENBP1, SELENOM, SEMA3A, SEMA3C, SEMA3D, SEMA6D, SERPINB11, SERPINB5, SERPINF1, SH3BGRL, SLC14A1, SLC18A2, SLC22A17, SLC24A3, SLC2A5, SLC39A2, SLC8A1, SLITRK6, SLPI, SMOC1, SNAI2, SORBS1, SORL1, SPARCL1, SPART, SPATA18, SPATA6, SPOCK3, SPON1, SPTLC3, SRD5A2, SSPN, ST3GAL5, ST6GALNAC2, STAC, STK26, STXBP5L, SVIL, SYNM, SYT1, SYT16, TACC1, TAGLN, TCEAL2, TCF21, TEAD1, TENM2, TFCP2L1, TFF1, TGFB1I1, TGFB2, TGFB3, TGM4, THSD4, TIMP2, TIMP3, TLN1, TLR3, TMEM35A, TMEM47, TMLHE, TNS1, TP63, TPM1, TPM2, TRIM22, TRIM29, TRPC1, TRPC4, TRPS1, TSC22D3, TSHZ3, TSPAN18, TSPAN2, TUBA4A, UPK1A, VCL, VSNL1, VSTM4, VTCN1, VWA5A, WFDC1, WFDC2, WNT2B, ZEB1, ZFP36L1, ZNF185, ZNF483, ZNF516
Column: medi-96-e7264-s001.xlsx-down-regulated_DEGs-C15orf41
Caption: Supplemental Digital Content

Genes (141): ABCC4, ACACA, ACSM1, ACSM3, AMACR, ARHGEF38, ATP8A1, ATP8A2, BAMBI, BEND4, BICD1, CACNA1D, CADM1, CAMKK2, CENPN, CLDN8, COL28A1, COLEC12, COXFA4L3, CRISP3, CYP2J2, DAPK1, DLX1, DNAH5, DNAJC10, EDEM3, EGR2, EGR3, ELAVL2, ELOVL2, ENTPD5, EPCAM, ERG, F5, FABP5, FASN, FFAR2, FMO5, FNIP2, FOLH1, FOSB, GABRB3, GALNT7, GCNT1, GDF15, GGCT, GJB1, GLYATL1, GMDS, GNL3, GOLM1, GPR160, GRPR, GUCY1A1, H3C2, HLA-DMB, HOXC6, HPN, HSPD1, IQGAP2, KCNG3, KCNH8, LOX, LRIG1, LYPLA1, MAL2, MAP2K6, MBOAT2, MGST1, MIPEP, MMP26, MS4A8, MTHFD2, MYBPC1, MYC, MYO6, NAMPT, NETO2, NPY, NPY4R, OCLN, ODC1, OR51A7, OR51E1, OR51F2, OR51L1, OR51T1, PAICS, PCDHGB1, PCSK6, PDE3B, PDIA5, PLA1A, PLA2G7, PPM1E, PTPRN2, PTPRT, PYCR1, RAB3B, RALGAPA2, RAP1GAP, RGS10, RIPK2, SCIN, SDK1, SERPINA3, SERPINE1, SH3RF1, SLC10A5, SLC27A2, SLC38A11, SLC43A1, SLC45A2, SMPDL3B, SPOCK1, SPON2, SPP1, STEAP1, STEAP2, STEAP4, TAF1D, TARP, TBC1D4, TCIM, TDRD1, TFF3, TMEFF2, TMEM178A, TMSB15A, TMTC4, TOP2A, TP53INP1, TRIB1, TRIM36, TSPAN1, TSPAN13, TUT7, UAP1, VSTM2L, ZDHHC9, ZNF217
Column: medi-96-e7264-s001.xlsx-up-regulated_DEGs-SIM2
Caption: Supplemental Digital Content

Paper: PMC5515741
